Source: Rummagene, which extracts columns of genes from supplementary tables. Genes are given as human symbols even where the study used another organism, and not in the table's order.

Genes (12): BIRC2 CACNA1G DTX2 FGFR1 GTF2I IGF1R IKBKG IL1R1 MAP3K4 MAPK8 PTCD2 RPS6KA2
Column: KVIR_12_1857572.nxml--mRNAs
Caption: 90–110%. The details of the specific primers used in this study are listed in **Table 1**  RT-qPCR primers used for the verification of mRNAs and lncRNAsGeneβ-ACTINBIRC2IGF1RPTCD2DTX2GTF2IMAPK8FGFR1IKBKGRPS6KA2MAP3K4CACNA1GIL1R1

Paper: PMC7781660
